Gene lists read by software from the paper's tables and supplementary files (Rummagene). Names were converted to human gene symbols, whatever the organism studied; row order is not kept.

Genes (436): ABL1 ACE2 ACP5 ACVRL1 ADA ADAM22 ADAM23 ADAM8 ADAMTS13 ADAMTS15 ADM AGER AGRP ALCAM AMBP ANGPT1 ANPEP ANXA1 AREG ARTN ASAH2 AXIN1 AXL AZU1 BCAN BDNF BLMH BMP4 BMP6 BOC CA5A CA9 CADM3 CASP3 CASP8 CCL11 CCL13 CCL15 CCL16 CCL17 CCL19 CCL2 CCL20 CCL22 CCL23 CCL24 CCL25 CCL28 CCL3 CCL4 CCL7 CCL8 CCN1 CCN4 CD160 CD163 CD200 CD200R1 CD207 CD244 CD27 CD274 CD300C CD300LF CD38 CD4 CD40 CD40LG CD48 CD5 CD6 CD70 CD84 CD93 CDCP1 CDH3 CDH5 CDH6 CDKN1A CEACAM1 CEACAM5 CEACAM8 CHI3L1 CHIT1 CLEC10A CLEC1B CNTN1 CNTN5 COL1A1 CPA1 CPA2 CPB1 CPE CPM CRNN CRTAM CSF1 CSF2RA CSF3 CST5 CSTB CTRC CTSC CTSD CTSL CTSS CTSV CTSZ CX3CL1 CXCL1 CXCL10 CXCL11 CXCL13 CXCL16 CXCL17 CXCL5 CXCL6 CXCL8 CXCL9 DCN DDR1 DECR1 DKK1 DKK4 DLK1 DLL1 DNER DRAXIN EDA2R EFNA4 EGF EGFR EIF4EBP1 EPCAM EPHA2 EPHB4 EPHB6 ERBB2 ERBB3 ERBB4 ESM1 EZR F11R F2R F3 FABP2 FABP4 FABP6 FADD FAS FASLG FCGR2B FCRL2 FCRLB FGF19 FGF21 FGF23 FGF5 FGFBP1 FLRT2 FLT3LG FLT4 FOLR1 FOLR3 FRZB FST FURIN GDF15 GDF2 GDNF GFRA1 GFRA3 GH1 GLO1 GPC1 GPC5 GPNMB GRN GZMA GZMB GZMH HAGH HAO1 HAVCR1 HBEGF HGF HMOX1 HSPB1 HSPG2 ICAM2 ICOSLG IDUA IFNG IFNGR1 IGF1R IGFBP1 IGFBP2 IGFBP7 IKBKG IL10 IL10RA IL10RB IL12B IL13 IL15RA IL16 IL17A IL17C IL17D IL17RA IL18 IL18BP IL18R1 IL1A IL1R1 IL1R2 IL1RN IL2 IL20 IL20RA IL22RA1 IL24 IL2RA IL2RB IL33 IL33R IL36R IL4 IL4R IL5 IL5RA IL6 IL6R IL7 ITGAV ITGB1BP2 ITGB2 ITGB5 JAM2 KDR KITLG KLK11 KLK13 KLK14 KLK6 KLK8 KYNU LAIR2 LAT LAYN LDLR LEP LGALS1 LGALS3 LGALS4 LGALS8 LGALS9 LIF LIFR LPL LRPAP1 LTA LTBR LXN LY9 LYN LYPD3 MANF MARCO MATN3 MB MDGA1 MDK MEPE MERTK METAP2 MIA MME MMP1 MMP10 MMP12 MMP2 MMP3 MMP7 MMP9 MPO MSLN MSR1 MSTN MUC16 NAAA NBL1 NCAN NECTIN4 NGF NMNAT1 NOTCH3 NPPB NRCAM NRP2 NRTN NT5E NTF3 NTRK2 NTRK3 OLR1 OSCAR OSM PAPPA PARP1 PCSK9 PDCD1LG2 PDGFA PDGFB PDGFRA PECAM1 PGF PGLYRP1 PI3 PIGR PLAT PLAU PLAUR PLXNB1 PLXNB3 PODXL PON3 PPY PRELP PRSS27 PRSS8 PRTG PRTN3 PTX3 PVR RARRES2 REN RET RETN RGMA RGMB ROBO2 RSPO1 RSPO3 S100A11 S100A12 S100A4 SCAMP3 SCARA5 SCARB2 SCARF2 SCGB3A2 SDC1 SELE SELP SELPLG SERPINA12 SERPINE1 SEZ6L SFTPD SIGLEC1 SIGLEC9 SIRPA SIRT2 SLAMF1 SLAMF7 SMAD5 SMOC2 SMPD1 SOD2 SORT1 SPARC SPOCK1 SPON1 SPON2 SPP1 SRC STAMBP STK4 SULT1A1 TCL1A TEK TFF3 TFPI TFPI2 TFRC TGFA TGFB1 TGFBR2 TGM2 THBD THBS2 THPO THY1 TIMP4 TLR3 TMPRSS5 TNF TNFRSF10A TNFRSF10B TNFRSF10C TNFRSF11A TNFRSF11B TNFRSF12A TNFRSF13B TNFRSF14 TNFRSF19 TNFRSF1A TNFRSF1B TNFRSF21 TNFRSF4 TNFRSF6B TNFRSF9 TNFSF10 TNFSF11 TNFSF12 TNFSF13 TNFSF13B TNFSF14 TNR TREML2 TSLP TXLNA ULBP2 UNC5C VEGFA VEGFD VIM VSIG2 VWC2 VWF WFDC2 WFIKKN1 WIF1 XCL1 XPNPEP2
Column: 41598_2018_23860_MOESM1_ESM.xlsx-STable1-Gene
Caption: after correction for multiple hypothesis testing (p < 0.05/159/425 = 7.4 × 10−7, Table **S2**)  Supplementary Tables 1-8

Genes (416): ABL1 ACE2 ACP5 ACVRL1 ADA ADAM22 ADAM23 ADAM8 ADAMTS13 ADAMTS15 ADM AGER AGRP ALCAM AMBP ANGPT1 ANPEP ANXA1 AREG ASAH2 AXIN1 AXL AZU1 BCAN BDNF BLMH BMP6 BOC CA5A CA9 CADM3 CASP3 CASP8 CCL11 CCL13 CCL15 CCL16 CCL17 CCL19 CCL2 CCL20 CCL22 CCL23 CCL24 CCL25 CCL28 CCL3 CCL4 CCL7 CCL8 CCN1 CCN4 CD160 CD163 CD200 CD200R1 CD207 CD244 CD27 CD274 CD300C CD300LF CD38 CD4 CD40 CD40LG CD48 CD5 CD6 CD70 CD84 CD93 CDCP1 CDH3 CDH5 CDH6 CDKN1A CEACAM1 CEACAM5 CEACAM8 CHI3L1 CHIT1 CLEC10A CLEC1B CNTN1 CNTN5 COL1A1 CPA1 CPA2 CPB1 CPE CPM CRNN CRTAM CSF1 CSF2RA CSF3 CSTB CTRC CTSC CTSD CTSL CTSS CTSV CTSZ CX3CL1 CXCL1 CXCL10 CXCL11 CXCL13 CXCL16 CXCL17 CXCL5 CXCL6 CXCL8 CXCL9 DCN DDR1 DECR1 DKK1 DKK4 DLK1 DLL1 DNER DRAXIN EDA2R EFNA4 EGF EGFR EIF4EBP1 EPCAM EPHA2 EPHB4 EPHB6 ERBB2 ERBB3 ERBB4 ESM1 EZR F11R F2R F3 FABP2 FABP4 FABP6 FADD FAS FASLG FCGR2B FCRL2 FCRLB FGF19 FGF21 FGF23 FGF5 FGFBP1 FLRT2 FLT3LG FLT4 FOLR1 FOLR3 FRZB FST FURIN GDF15 GDF2 GDNF GFRA1 GFRA3 GH1 GLO1 GPC1 GPC5 GPNMB GRN GZMA GZMB GZMH HAGH HAO1 HAVCR1 HBEGF HGF HMOX1 HSPB1 HSPG2 ICAM2 ICOSLG IDUA IFNGR1 IGF1R IGFBP1 IGFBP2 IGFBP7 IKBKG IL10 IL10RA IL10RB IL15RA IL16 IL17A IL17C IL17D IL17RA IL18 IL18BP IL18R1 IL1R1 IL1R2 IL1RN IL2RA IL33R IL36R IL4 IL4R IL5RA IL6 IL6R IL7 ITGAV ITGB1BP2 ITGB2 ITGB5 JAM2 KDR KITLG KLK11 KLK13 KLK14 KLK6 KLK8 KYNU LAIR2 LAT LAYN LDLR LEP LGALS1 LGALS3 LGALS4 LGALS8 LGALS9 LIFR LPL LRPAP1 LTA LTBR LXN LY9 LYN LYPD3 MANF MARCO MATN3 MB MDGA1 MDK MEPE MERTK METAP2 MIA MME MMP1 MMP10 MMP12 MMP2 MMP3 MMP7 MMP9 MPO MSLN MSR1 MSTN MUC16 NAAA NBL1 NCAN NECTIN4 NGF NMNAT1 NOTCH3 NPPB NRCAM NRP2 NT5E NTF3 NTRK2 NTRK3 OLR1 OSCAR OSM PARP1 PCSK9 PDCD1LG2 PDGFA PDGFB PDGFRA PECAM1 PGF PGLYRP1 PI3 PIGR PLAT PLAU PLAUR PLXNB1 PLXNB3 PODXL PON3 PPY PRELP PRSS27 PRSS8 PRTG PRTN3 PTX3 PVR RARRES2 REN RET RETN RGMA RGMB ROBO2 RSPO1 RSPO3 S100A11 S100A12 S100A4 SCAMP3 SCARA5 SCARB2 SCARF2 SCGB3A2 SDC1 SELE SELP SELPLG SERPINA12 SERPINE1 SEZ6L SFTPD SIGLEC1 SIGLEC9 SIRPA SIRT2 SLAMF1 SLAMF7 SMAD5 SMOC2 SMPD1 SOD2 SORT1 SPARC SPOCK1 SPON1 SPON2 SPP1 SRC STAMBP STK4 SULT1A1 TCL1A TEK TFF3 TFPI TFPI2 TFRC TGFA TGFB1 TGFBR2 TGM2 THBD THBS2 THPO THY1 TIMP4 TLR3 TMPRSS5 TNFRSF10A TNFRSF10B TNFRSF10C TNFRSF11A TNFRSF11B TNFRSF12A TNFRSF13B TNFRSF14 TNFRSF19 TNFRSF1A TNFRSF1B TNFRSF21 TNFRSF4 TNFRSF6B TNFRSF9 TNFSF10 TNFSF11 TNFSF12 TNFSF13 TNFSF13B TNFSF14 TNR TREML2 TXLNA ULBP2 UNC5C VEGFA VEGFD VIM VSIG2 VWC2 VWF WFDC2 WFIKKN1 WIF1 XCL1 XPNPEP2
Column: 41598_2018_23860_MOESM1_ESM.xlsx-STable2-codingGene
Caption: after correction for multiple hypothesis testing (p < 0.05/159/425 = 7.4 × 10−7, Table **S2**)  Supplementary Tables 1-8

Paper: PMC5882890
